Source: Rummagene, which extracts columns of genes from supplementary tables. Genes are given as human symbols even where the study used another organism, and not in the table's order.

Genes (16): ASNS, NFIC, SPI1, SLC19A1, DAPK1, PRL, CYP17A1, HBB, BACH1, TNFAIP6, POU2F2, CEBPB, TFPI2, VWF, HGF, HMOX1
Column: fendo-13-899503.nxml--Gene_Symbol
Caption: these genes were associated with PMOP with different inference scores and reference counts ( **Table 3**)  The candidate genes associated with PMOP in CTDmRNAASNSCYP17A1DAPK1HGFHMOX1HBBSLC19A1PRLSPI1TNFAIP6TFPI2VWFTFPOU2F2NFICBACH1CEBPB

Paper: PMC9218277
